Source: Rummagene, which extracts columns of genes from supplementary tables. Genes are given as human symbols even where the study used another organism, and not in the table's order.

Genes (9): ACSL4 ATP5F1A ESR1 GAPDH GPX4 MT-CO1 MT-CO2 SDHB SLC7A11
Column: 12905_2025_4256_MOESM3_ESM.xlsx-Sheet1-Supplementary_Tabel_3_Antibody_information_and_dilution_ratios_for_Western_blot_experiments

Genes (18): ANXA1 C1S COQ8B GABPA IGFBP6 KIF5B KRT19 MEST NAV2 PDK4 PLP1 RGCC SAC3D1 SMS STEAP4 TYMS ZFHX3 ZMAT3
Column: 12905_2025_4256_MOESM4_ESM.csv--Unnamed_11

Paper: PMC12853986
